Paper: PMC9644546
Gene lists read by software from the paper's tables and supplementary files (Rummagene). Names were converted to human gene symbols, whatever the organism studied; row order is not kept.

Column: 12967_2022_Article_3689.nxml--Upregulated_genes
Caption: To clarify how activated LX**2**  The top ten unregulated and downregulated genesSCUBE1RPS16NQO1SCUBE3CLDN1MDM2GNDFPOU5F1GADD45AICAM1
Genes (9): CLDN1, GADD45A, ICAM1, MDM2, NQO1, POU5F1, RPS16, SCUBE1, SCUBE3
